Paper: PMC7027193
Source: Rummagene, which extracts columns of genes from supplementary tables. Genes are given as human symbols even where the study used another organism, and not in the table's order.

Column: Table_4.xlsx-A-Unnamed_7
Caption: and there were seven circularization events predicted from the BAZ2B, PIAS1, and CCAR1 genes (**Table S4A**)  Click here for additional data file
Genes (1109): AASDH ABCA1 ABCA13 ABCA6 ABL2 ABLIM2 ACACA ACADM ACAP2 ACAT1 ACBD5 ACSL3 ACSL6 ACSS3 ACTR3B ACVR1 ACVR2A ADAM17 ADAMTS12 ADAMTS9 ADAT1 ADCY1 ADGRA3 ADGRG6 ADPRM AFDN AFF2 AFG1L AFTPH AGAP1 AGBL2 AGK AGL AGO3 AKAP10 AKAP11 AKAP6 ALCAM ALDH7A1 ALMS1 AMBRA1 AMDHD1 AMN1 AMOTL1 ANAPC1 ANKFY1 ANKHD1 ANKIB1 ANKRD12 ANKRD13C ANKRD17 ANKRD42 ANKRD44 ANTXR2 ANXA4 AP1G1 AP2A1 AP2A2 APC APLP2 AQR ARAP1 ARCN1 ARFGAP3 ARFGEF1 ARFIP1 ARHGAP1 ARHGAP10 ARHGAP12 ARHGAP18 ARHGAP21 ARHGAP26 ARHGAP29 ARHGAP5 ARHGEF10 ARHGEF28 ARHGEF38 ARHGEF40 ARHGEF6 ARID1A ARID1B ARID4A ARID4B ARIH1 ARIH2 ARK2N ARL1 ARL2BP ARMH3 ARSB ASAH1 ASAP1 ASAP2 ASCC3 ASH1L ATAD2 ATAD2B ATE1 ATF6 ATF7IP ATG10 ATG2B ATL3 ATM ATP10D ATP11A ATP11B ATP11C ATP13A3 ATP13A4 ATP2C1 ATP6V0A2 ATP6V1C1 ATP8B1 ATP8B4 ATP9A ATPAF2 ATRNL1 ATRX ATXN10 ATXN2L AVL9 AZIN1 BABAM2 BAG1 BAZ2B BBS7 BBX BCL11A BDP1 BEND7 BICRAL BIRC6 BIVM BLTP3B BMP2K BMPR1A BMPR1B BMPR2 BRAF BRD10 BRD4 BRD7 BRWD1 BTAF1 BTBD7 C2CD5 C2orf42 CACUL1 CADM1 CADPS2 CANX CAPN2 CAPZA1 CARF CAT CBFA2T2 CBL CBX1 CC2D2A CCAR1 CCDC149 CCDC30 CCDC66 CCDC69 CCT3 CCZ1 CD46 CDC123 CDC42BPA CDCP1 CDH1 CDK12 CDK13 CDK19 CDK8 CECR2 CENPC CEP128 CEP162 CEP20 CEP295 CEP350 CEP63 CFDP1 CHCHD6 CHD2 CHD7 CHD8 CHD9 CHP1 CHST15 CIDEA CIT CLASP1 CLCC1 CLEC16A CLIC4 CLIP1 CLK1 CLNS1A CLOCK CLPX CMAS CNDP1 CNN2 CNOT11 CNOT6L COBLL1 COG3 COG7 COP1 COPA CPEB2 CPEB3 CPEB4 CPM CPNE3 CRAMP1 CREB5 CREBBP CREBRF CRIM1 CRYBG1 CSDE1 CSGALNACT2 CSN1S1 CSNK1G1 CSNK1G2 CSNK1G3 CSNK2A1 CSPP1 CTNNA1 CTSV CUL3 CUL5 CYLD CYP51A1 DARS2 DCAF5 DCAF6 DCP2 DCUN1D1 DCUN1D4 DDHD1 DDHD2 DDI2 DDX1 DDX10 DDX17 DDX27 DDX50 DEK DENND1B DENND4C DENND6A DGKH DHRSX DHX36 DHX57 DICER1 DIMT1 DIP2B DIP2C DISC1 DLD DLG1 DMXL1 DNAJA1 DNAJB6 DNAJC1 DNAJC13 DNAJC14 DNAJC16 DNAJC2 DOCK1 DOCK11 DOCK4 DTNB DYSF ECH1 ECPAS EDC3 EED EFL1 EGFR EHBP1 EIF2AK1 EIF2AK4 EIF3A EIF4E3 ELF2 ELL2 ELP1 EMC2 EML4 EML6 EMSY ENOPH1 EPCAM EPN2 EPS15 ERBB2 ERBIN ERC1 ERCC6L2 ERI3 ERLEC1 ERO1B ERP44 ESCO1 ESR1 ETFA EVI5 EVL EXOC1 EXOC2 EXOC6B EZH2 EZR F8 FADS3 FAM114A2 FAM117B FAM120A FAM120B FAM120C FAM13B FAM228B FAM241A FANCL FARP1 FBXO11 FBXO28 FBXW4 FCHO2 FCHSD2 FDFT1 FES FGD4 FGFR1 FHIP2A FHOD3 FIG4 FIP1L1 FKBP8 FLT1 FLVCR1 FNBP1L FNDC3B FNIP1 FNIP2 FOXK2 FOXN2 FOXO3 FOXP1 FTO GALNT11 GAN GANC GATAD2A GCA GDI2 GFPT1 GGNBP2 GIGYF2 GMDS GNB1 GNL3 GNPTAB GOLGB1 GOLM2 GOLPH3 GOLPH3L GON4L GPAM GPBP1 GPHN GRAMD1C GRIPAP1 GSPT1 GSTCD GTF2I GUF1 GULP1 GXYLT1 HADH HAT1 HDGFL3 HDLBP HEATR3 HECTD1 HEG1 HERC1 HERC4 HERPUD2 HIBADH HIF1A HIPK2 HIPK3 HMCN1 HMGXB3 HSPD1 HTT HUWE1 IARS1 IDE IDH2 IFNGR2 IFT54 IFT80 IFT88 IGBP1 IGF1R IGSF9 IKBKB IL6ST INO80 INPP4B INPP5A INSIG1 INTS10 INVS IPMK IQGAP2 ISM1 ITCH ITFG1 ITGAV ITGB8 ITPR2 ITSN1 JMJD1C JMY KANSL1 KANSL1L KANSL3 KARS1 KATNBL1 KCMF1 KCTD9 KDM1A KDM2A KDM4B KDM4C KDM5A KDM5B KDM7A KIAA1217 KIF13A KIF21A KIF5B KIN KLHL24 KMT2A KMT2C KMT2E KMT5B KPNA4 KRIT1 KRT23 KTN1 L3MBTL3 LAPTM4B LARP4 LARP4B LASP1 LATS1 LDLR LDLRAD3 LIFR LIN54 LMBR1 LMBR1L LMBRD2 LMNTD1 LNX1 LONP2 LPGAT1 LPP LPXN LRBA LRCH1 LRCH3 LRP6 LRRC1 LRRIQ3 LSM14A LTF LYRM7 LYST MACC1 MACF1 MACROH2A1 MADD MAGI1 MAGT1 MALT1 MAP2K1 MAP3K1 MAP3K2 MAP3K3 MAPK6 MAPKAP1 MARCHF7 MARK1 MAST3 MAST4 MATR3 MBD5 MCCC1 MCMBP MDFIC MED14 MED17 MEF2A MEMO1 METTL9 MFAP1 MFSD6 MGA MGAM2 MIA2 MIB1 MICU2 MINDY3 MIPOL1 MIS18BP1 MIX23 MKLN1 MLLT10 MLLT3 MMUT MNAT1 MOB4 MORC3 MPHOSPH9 MPZL1 MRPL42 MRPS35 MRPS5 MRS2 MSH3 MSRB3 MTERF3 MTFR1 MTHFSD MTM1 MTMR14 MTMR3 MTMR6 MTOR MTR MTUS1 MUC4 MYH11 MYO1B MYO5C MYO9A MYO9B MYOF N4BP1 N4BP2L2 NAA15 NAA16 NAA35 NAA50 NAALADL2 NALCN NARS1 NBEA NBR1 NCOA6 NCOR1 NDEL1 NDFIP2 NDUFS1 NDUFV2 NECTIN3 NEK1 NEK4 NELFCD NF1 NFAT5 NFATC3 NFIB NFIX NFKB1 NFYC NGLY1 NIBAN1 NIPBL NKAP NKTR NOL10 NONO NOS3 NOTCH2 NOTCH3 NOX4 NPAT NPEPPS NPLOC4 NR2C1 NR3C2 NRDC NSD1 NSUN6 NTRK2 NUCB1 NUCKS1 NUDT21 NUP155 NUP42 NUS1 OAT OBI1 ODR4 OGA OPHN1 ORC4 OSBPL1A OSBPL9 OSGIN2 OTUD4 OXA1L OXCT1 OXR1 P4HA1 PAFAH1B1 PAK1 PAN3 PAPOLA PAPSS1 PARD3 PARL PARP4 PATJ PAXIP1 PBRM1 PCDH19 PCMTD1 PCMTD2 PCSK5 PCSK6 PCTP PDCD4 PDE4D PDE7A PDIA5 PDLIM5 PDPK1 PDS5A PDS5B PER2 PGM1 PGM2L1 PHC3 PHF20 PHIP PHKB PHLDB2 PHLPP1 PHTF1 PHYHIPL PIAS1 PICALM PIGN PIK3C2A PIK3R3 PIKFYVE PITPNB PJA2 PKN2 PKNOX1 PLCB1 PLCE1 PLEKHA5 PLIN2 PLPP1 PLXNC1 PMS1 POLDIP3 POLR3B PPA2 PPARG PPFIA1 PPHLN1 PPIG PPM1B PPM1D PPP1R12A PPP1R12B PPP2R1B PPP2R3A PPP2R5A PPP4R1 PPP6R3 PRELID2 PREX2 PRKAA2 PRKAG2 PRKAR1A PRKCI PRKD3 PRKDC PRPF40A PRPSAP1 PSD3 PSIP1 PSMC6 PSMD2 PSME4 PSPC1 PTBP3 PTGES3 PTK2 PTP4A1 PTPN11 PTPN9 PTPRJ PUM2 PUM3 PUS7 QKI QRICH1 QSER1 R3HDM1 RAB10 RAB28 RAB32 RAB3IP RAB6A RABEP1 RABGAP1 RABGAP1L RAD18 RAD23B RAD51C RAD54B RAF1 RALGAPA1 RALGPS1 RANBP9 RAPGEF2 RARS1 RASA2 RASEF RASGEF1B RASGRF2 RB1CC1 RBL1 RBM6 RC3H1 RDH11 RDX RERE REV1 REV3L RFC1 RFX7 RHBDD1 RHOBTB1 RHOT1 RICTOR RILPL1 RIMS1 RINT1 RIOK3 RNASEH1 RNF10 RNF111 RNF115 RNF121 RNF138 RNF145 RNF169 RNF2 RNF216 ROCK1 RPAP2 RPL3 RPRD1B RPRD2 RPS6KB1 RPS6KC1 RPSA RRAS2 RRP15 RSF1 RSRC1 RTTN RUFY1 RUFY3 RXFP1 S100PBP SACM1L SAMD4A SAMD4B SASH1 SBNO1 SCAF11 SCAF4 SCAF8 SCAI SCAMP1 SCARB1 SCLT1 SCMH1 SCPEP1 SCYL2 SDAD1 SEC13 SEC23B SEC24A SEC24B SEC24D SEC62 SEC63 SECISBP2 SENP7 SEPTIN7 SERINC2 SESTD1 SETBP1 SETD2 SETD3 SF3B3 SH3BP4 SH3GLB1 SHANK2 SHOC2 SIN3A SLAIN2 SLC15A2 SLC25A3 SLC25A40 SLC30A7 SLC33A1 SLC38A10 SLC38A9 SLC39A8 SLC5A10 SLC6A14 SLC71A1 SLC7A6 SLC9A6 SLTM SMAD1 SMAD4 SMAD5 SMARCA2 SMARCC1 SMC3 SMC4 SMC5 SMCHD1 SMG1 SMG7 SNAP47 SNRK SNTB2 SNX13 SNX14 SNX25 SNX27 SNX6 SNX9 SOCS7 SORBS1 SORD SPAG9 SPATA6 SPECC1 SPEN SPG21 SPICE1 SPIDR SPPL3 SPRED1 SREK1 SRP54 SRPK1 SRPK2 SS18 ST13 ST3GAL6 ST7L STAG1 STAG2 STAU1 STAU2 STK17A STK3 STRN3 STT3B STX8 STXBP3 SUCO SUGCT SULF2 SUPT20H SVIL SWT1 SYDE2 SYNCRIP SYNE2 SYNRG TACC1 TAF4 TAF4B TAOK1 TASOR TASOR2 TAX1BP1 TBC1D1 TBC1D12 TBC1D22A TBC1D23 TBC1D32 TBC1D5 TBC1D8 TBCD TC2N TCF12 TCP1 TDRD3 TECTA TENT4A TESK2 TET1 TEX10 TEX9 TFAP2A TFEB TFRC TGFB2 TGFBR1 TGFBR3 TGFBRAP1 THOC2 THUMPD3 TIA1 TIPRL TLCD4 TLK1 TLK2 TM9SF3 TMEM120B TMEM127 TMEM131 TMEM135 TMEM237 TMEM245 TMEM39A TMEM43 TMEM50B TMEM65 TMOD3 TMTC3 TNFRSF21 TNS3 TOGARAM1 TOP1 TRAM1 TRAPPC10 TRAPPC11 TRAPPC8 TRAPPC9 TRDMT1 TRIM2 TRIM33 TRIP11 TRIP12 TRMT11 TRPM7 TRPS1 TTC13 TTC17 TTC21B TTC3 TTC4 TTL TTLL5 TUT7 TXN2 TXNDC16 UBA2 UBAP1 UBAP2 UBAP2L UBE2D1 UBE2D2 UBE2J2 UBE2K UBE3A UBE3B UBE3C UBE4B UBR2 UBR3 UBR5 UBR7 UCHL3 UCK2 UGGT1 UGP2 UIMC1 ULK2 ULK4 UNC13B UNKL UPF2 USO1 USP10 USP24 USP3 USP34 USP37 USP4 USP40 USP47 USP54 USP7 USP8 UTP18 UTRN UXS1 VAPA VASH2 VAV1 VAV2 VCAN VDR VPS13B VPS33B VPS35 VPS50 VWA8 WAPL WASF3 WASHC4 WASHC5 WBP4 WDFY2 WDFY3 WDR27 WDR33 WDR36 WDR37 WDR48 WDR7 WDR75 WIPI2 WNK1 WWOX WWP1 XDH XPC XPO4 XPO6 XPOT XRN2 YAP1 YEATS2 YES1 YIPF5 YME1L1 YTHDC2 YTHDF3 ZBTB44 ZC3H14 ZC3H15 ZC3H18 ZC3H6 ZC3H7A ZCCHC7 ZDHHC20 ZDHHC7 ZFAND3 ZFC3H1 ZFR ZFX ZFYVE26 ZHX1 ZKSCAN1 ZMYM2 ZMYM4 ZMYM5 ZMYND11 ZNF143 ZNF148 ZNF207 ZNF236 ZNF292 ZNF37A ZNF395 ZNF532 ZNF566 ZNF568 ZNF609 ZNF644 ZNF654 ZNF713 ZNF827 ZNFX1 ZRANB1 ZSWIM6 ZZZ3

Column: Table_1.xlsx-Table_S1-RT-qPCR_primers
Caption: chosen transcripts with SYBR Premix Ex Taq II (Takara). All primers are listed in **Table S1**  Click here for additional data file
Genes (8): CSN1S1 CSN3 GAPDH HSP90AA1 LALBA PIK3R1 PRLR STAT5A

Column: Table_3.xlsx-MapSplice-Unnamed_4
Caption: respectively compared to CIRCexplorer2, circRNA_finder, and CIRI methods (7,865, 10,451, and 6,841 species, respectively; **Table S3**)  Click here for additional data file
Genes (1308): AASDH ABCA1 ABCA13 ABCA6 ABL2 ABLIM2 ACACA ACADM ACAP2 ACAT1 ACAT2 ACBD5 ACSL3 ACSS3 ACTR3 ACTR3B ACVR1 ACVR2A ADAM17 ADAMTS12 ADAMTS9 ADAT1 ADCY1 ADCY8 ADGRA3 ADGRG6 ADPRM AEBP2 AFDN AFF2 AFG1L AFTPH AGBL2 AGK AGL AGO3 AKAP10 AKAP6 ALCAM ALDH7A1 ALMS1 AMBRA1 AMDHD1 AMN1 AMOTL1 ANAPC1 ANKFY1 ANKHD1 ANKIB1 ANKRD12 ANKRD13C ANKRD17 ANKRD2 ANKRD42 ANKRD44 ANTXR2 ANXA4 AP1G1 AP2A1 AP2A2 APBB2 APC APLP2 APP APPL1 AQR ARAP2 ARCN1 ARFGAP3 ARFGEF1 ARFIP1 ARHGAP1 ARHGAP10 ARHGAP12 ARHGAP18 ARHGAP21 ARHGAP26 ARHGAP29 ARHGAP5 ARHGEF10 ARHGEF28 ARHGEF38 ARHGEF40 ARHGEF6 ARHGEF7 ARID1A ARID1B ARID4A ARID4B ARIH1 ARIH2 ARK2N ARL1 ARMH3 ARSB ASAH1 ASAP1 ASAP2 ASCC3 ASH1L ASPH ASXL2 ATAD2 ATAD2B ATE1 ATF6 ATF7IP ATG10 ATG2B ATG4B ATL3 ATM ATP10D ATP11A ATP11B ATP11C ATP13A3 ATP13A4 ATP2C1 ATP6V0A2 ATP6V1C1 ATP8B4 ATP9A ATP9B ATPAF2 ATRNL1 ATRX ATXN10 ATXN2 ATXN2L AVL9 AZIN1 B4GALT1 BABAM2 BAG1 BAZ2B BBS7 BBX BCKDHB BCL11A BCLAF3 BDP1 BEND7 BICRAL BIRC6 BIVM BLTP3B BLZF1 BMP2K BMPR1A BMPR1B BMPR2 BRAF BRD10 BRD4 BRD7 BRWD1 BTAF1 BTBD7 C2CD5 C2orf42 C8orf89 CA8 CAB39 CACNA2D1 CACUL1 CADM1 CADPS2 CAMSAP2 CANX CAPN2 CAPRIN1 CAPZA1 CARF CASD1 CASP10 CAT CBFA2T2 CBL CBX1 CC2D2A CCAR1 CCDC126 CCDC149 CCDC191 CCDC66 CCDC69 CCDC91 CCNT1 CCT3 CD80 CDC123 CDC14A CDC42BPA CDCP1 CDH1 CDK12 CDK13 CDK17 CDK19 CDK8 CECR2 CENPC CEP128 CEP162 CEP20 CEP295 CEP350 CEP63 CFDP1 CHD1 CHD7 CHD8 CHD9 CHMP4C CHP1 CHPT1 CHST15 CIDEA CLASP1 CLCC1 CLEC16A CLIC4 CLIP1 CLK1 CLNS1A CLOCK CLPX CMAS CMTM8 CNDP1 CNOT11 CNOT2 CNOT6L CNTLN COBLL1 COG3 COG7 COP1 COPA COPS7B CPEB2 CPEB3 CPEB4 CPM CPNE3 CRAMP1 CREB5 CREBBP CREBRF CRIM1 CRYBG1 CSDE1 CSGALNACT2 CSN1S1 CSN3 CSNK1G1 CSNK1G2 CSNK1G3 CSPP1 CTDSP2 CTDSPL2 CTNNA1 CTSV CUL3 CUL5 CXCL2 CYLD CYP51A1 DARS2 DBT DCAF5 DCAF6 DCP2 DCUN1D1 DCUN1D4 DDHD1 DDHD2 DDI2 DDR1 DDX1 DDX10 DDX17 DDX27 DDX50 DDX6 DENND1A DENND1B DENND4C DENND6A DGKD DGKH DHRS1 DHTKD1 DHX36 DHX57 DIAPH2 DICER1 DIMT1 DIP2B DIP2C DISC1 DLD DLG1 DMXL1 DNAJA1 DNAJC1 DNAJC10 DNAJC13 DNAJC14 DNAJC16 DNAJC2 DNAJC25 DNAL1 DNTTIP1 DOCK1 DOCK11 DOCK4 DTNB DTNBP1 DUSP11 DYRK1A DYSF EAF2 EBF1 ECH1 ECPAS EDC3 EED EFL1 EFTUD2 EGF EGFR EHBP1 EIF2AK1 EIF2AK2 EIF2AK4 EIF3A EIF4A3 EIF4E3 EIF4G3 ELF2 ELL2 EMC2 EML4 EML6 EMSY ENPP2 EPCAM EPN2 EPRS1 EPS15 EPS8 EPSTI1 ERBB2 ERBIN ERC1 ERG ERGIC2 ERLEC1 ERO1B ERP44 ESCO1 ESR1 ESRP1 ETFA EVI5 EVL EXOC1 EXOC2 EXOC6B EXTL3 EYA3 EZH1 EZH2 EZR F8 FADS3 FAF2 FAM114A2 FAM117B FAM120A FAM120B FAM120C FAM13B FANCL FARP1 FBLN2 FBXO11 FBXO22 FBXW4 FBXW7 FCHO2 FCHSD2 FDFT1 FES FGD4 FGFR1 FGFR2 FHIP1A FHIP2A FHOD3 FIG4 FIP1L1 FKBP8 FLT1 FLVCR1 FNBP1L FNDC3A FNDC3B FNIP1 FNIP2 FOXK2 FOXN2 FOXO3 FOXP1 FRMD4A FRMD6 FTO GALNT11 GALNT18 GAN GANC GAPVD1 GATAD2A GCA GDI2 GFPT1 GGNBP2 GIGYF2 GINM1 GIT2 GJC1 GK5 GLP1R GMDS GNAQ GNB1 GNL3 GNPTAB GOLGA4 GOLGB1 GOLM2 GOLPH3L GPALPP1 GPAM GPATCH2 GPBP1 GPHN GRAMD1C GRHL2 GRIK4 GRIPAP1 GSPT1 GSTCD GTF2I GUF1 GULP1 GXYLT1 HADH HAT1 HAUS6 HDAC2 HDGFL3 HDLBP HEATR3 HECTD1 HEG1 HERC1 HERC3 HERC4 HERPUD2 HIBADH HIF1A HIPK1 HIPK2 HIPK3 HK3 HMBOX1 HMCN1 HMGXB3 HNRNPLL HNRNPU HOOK1 HSPD1 HTT HUWE1 IARS1 IDE IDH2 IFNGR2 IFT54 IFT88 IGSF9 IKBKB IKZF3 IL6ST INO80 INPP4B INPP5A INSIG1 INVS IPMK IQGAP2 ISM1 ITCH ITFG1 ITGA6 ITGAV ITGB6 ITGB8 ITM2B ITPR2 ITSN1 JMJD1C JMY KANSL1 KANSL1L KANSL3 KARS1 KATNBL1 KCMF1 KCTD9 KDM1A KDM2A KDM4B KDM4C KDM5A KDM5B KDM7A KIAA0319L KIAA1217 KIAA1549 KIAA2012 KIF13A KIF1B KIF21A KIF5B KIFAP3 KIN KIZ KLF6 KLF9 KLHDC10 KLHL24 KLHL8 KMT2A KMT2C KMT2E KMT5B KPNA4 KRIT1 KRT23 KTN1 L3MBTL3 LAPTM4B LARP4 LARP4B LASP1 LATS1 LDLR LDLRAD3 LDLRAD4 LEMD3 LGR4 LIFR LIN54 LMBR1 LMBR1L LMBRD2 LMNTD1 LNX1 LONP2 LPGAT1 LPP LPXN LRBA LRCH1 LRCH3 LRIG2 LRP6 LRRC1 LRRIQ3 LSG1 LSM14A LTF LYRM7 LYST MACC1 MACF1 MACROH2A1 MAEA MAGI1 MAGT1 MALT1 MAP2K1 MAP2K5 MAP3K1 MAP3K2 MAP3K20 MAP3K3 MAP4K3 MAPKAP1 MARK1 MARK4 MAST3 MAST4 MAU2 MBD5 MBNL2 MBNL3 MCCC1 MCMBP MCOLN2 MDFIC MED12L MED13 MED14 MEF2A MEIKIN MEMO1 METTL16 METTL25 MFAP1 MFSD6 MGA MGAM2 MGAT4A MGST1 MIB1 MICU2 MIER1 MINDY3 MIPOL1 MIS18BP1 MKLN1 MLLT10 MLLT3 MMUT MNAT1 MOB1A MOB4 MORC3 MPHOSPH9 MPP7 MPZL1 MRPS35 MRPS5 MRS2 MSH3 MSRB3 MTERF3 MTFR1 MTHFD2L MTHFSD MTM1 MTMR14 MTMR3 MTMR6 MTOR MTR MTSS1 MTUS1 MYO1B MYO5A MYO5C MYO9A MYO9B MYOF N4BP1 N4BP2L2 NAA15 NAA16 NAA35 NAA50 NAB1 NALCN NARS1 NBAS NBEA NBR1 NCOA2 NCOA6 NCOR1 NDEL1 NDFIP2 NDUFA6 NDUFS1 NDUFV2 NEBL NECTIN3 NEK1 NEK4 NELFCD NF1 NFAT5 NFATC2 NFATC3 NFIB NFIC NFIX NFKB1 NFS1 NFYC NGLY1 NIBAN1 NIPBL NKAP NKTR NMT1 NOL10 NOL8 NONO NOS1AP NOS3 NOTCH2 NOTCH3 NOX4 NPAT NPEPPS NPLOC4 NR1H3 NR2C1 NR3C2 NRDC NSD1 NSD2 NSD3 NSUN6 NTRK2 NUCB1 NUCKS1 NUDT21 NUP155 NUP42 NUS1 OAT OBI1 ODR4 OGA OPHN1 ORC3 ORC4 OSBPL1A OSBPL9 OSGIN2 OTUD4 OXA1L OXCT1 OXR1 P4HA1 PAFAH1B1 PAK1 PAK2 PAN3 PAPSS1 PARD3 PARN PARP4 PAWR PAXIP1 PBRM1 PCDH19 PCF11 PCMTD1 PCMTD2 PCNX1 PCSK5 PCSK6 PDCD4 PDCD6IP PDE4D PDE7A PDIA3 PDIA5 PDLIM5 PDPK1 PDS5A PDS5B PECAM1 PEPD PER2 PEX1 PGM1 PGM2L1 PHC3 PHF12 PHF20 PHF21A PHF8 PHIP PHLDB2 PHLPP1 PHTF1 PHYHIPL PIAS1 PIAS2 PICALM PIGN PIGR PIK3C2A PIK3C2B PIK3CA PIK3R3 PIKFYVE PJA2 PKN2 PKNOX1 PLCB1 PLCE1 PLEKHA5 PLIN2 PLLP PLPP1 PLXNC1 PMS1 PNISR POLDIP3 POLR1F POLR3B PPA2 PPARG PPFIA1 PPFIBP1 PPHLN1 PPIG PPIL4 PPM1B PPM1D PPP1CB PPP1R12A PPP1R12B PPP2R1B PPP2R3A PPP2R5A PPP6R3 PPT1 PRELID2 PREX2 PRKAA2 PRKAG2 PRKAR1A PRKCI PRKD3 PRKDC PRMT3 PRMT7 PRP4K PRPSAP1 PRRC2B PSD3 PSIP1 PSMC6 PSMD2 PSME4 PSPC1 PTBP3 PTCD3 PTGES3 PTK2 PTK2B PTP4A1 PTPN11 PTPN9 PTPRF PTPRJ PUM2 PUM3 PUS7 QKI QRICH1 QSER1 QTMAN R3HDM1 RAB10 RAB32 RAB4A RABEP1 RABGAP1 RABGAP1L RAD18 RAD51C RAF1 RALBP1 RALGAPA1 RALGPS1 RANBP17 RANBP9 RAP1A RAPGEF2 RARS1 RASA2 RASEF RASGEF1B RASGRF2 RB1 RB1CC1 RBL1 RBM12 RBM33 RBM39 RBM6 RBMS3 RC3H1 RCBTB2 RCOR3 RDH11 RDX RECQL5 RERE RETSAT REV1 REV3L RFC1 RFX7 RHBDD1 RHEB RHOBTB1 RHOT1 RICTOR RILPL1 RIMS1 RINT1 RIOK3 RLIM RNASEH1 RNF10 RNF111 RNF115 RNF121 RNF138 RNF145 RNF169 RNF2 RNF216 RNGTT ROCK1 ROR2 RPAP2 RPH3AL RPRD1B RPRD2 RPS6KA3 RPS6KB1 RPS6KC1 RPSA RRAS2 RRP15 RSBN1L RSF1 RSRC1 RTTN RUFY1 RXFP1 S100PBP SACM1L SAFB SAMD4A SAMHD1 SASH1 SBNO1 SCAF11 SCAF4 SCAF8 SCAI SCAMP1 SCARB1 SCLT1 SCMH1 SCPEP1 SCYL2 SDCCAG8 SEC13 SEC23B SEC24A SEC24B SEC24D SEC31A SEC62 SEC63 SECISBP2 SEMA3F SENP7 SERINC2 SESTD1 SETBP1 SETD2 SETD3 SETDB2 SETX SF3B3 SGK3 SH3BP4 SH3GLB1 SHANK2 SHOC2 SIN3A SIRT2 SLAIN2 SLC12A7 SLC22A3 SLC25A3 SLC25A40 SLC30A7 SLC36A1 SLC38A10 SLC38A9 SLC39A8 SLC41A2 SLC5A10 SLC6A14 SLC7A1 SLC7A6 SLC9A6 SLC9A7 SLF2 SLMAP SLTM SMAD1 SMAD4 SMAD5 SMAP1 SMARCA2 SMARCAD1 SMARCC1 SMC3 SMC4 SMC5 SMCHD1 SMG1 SMG7 SNAP47 SNCA SNRK SNRNP40 SNTB2 SNX13 SNX14 SNX25 SNX27 SNX30 SNX4 SNX6 SNX9 SOCS7 SORBS1 SORD SPAG9 SPATA6 SPATS2L SPEN SPG21 SPICE1 SPIDR SPPL2A SPPL3 SPRED1 SREK1 SRP54 SRPK1 SRPK2 SRRM1 SS18 ST3GAL6 ST7L STAG1 STAG2 STARD13 STAT5B STAU1 STK3 STRN3 STT3B STX12 STX8 STXBP3 SUCO SUGCT SULF2 SUPT20H SVIL SWT1 SYDE2 SYNE2 SYNRG TAF15 TAF4 TAF4B TANC1 TAOK1 TASOR TASP1 TAX1BP1 TBC1D1 TBC1D12 TBC1D22A TBC1D23 TBC1D32 TBC1D5 TBC1D8 TBCD TC2N TCF12 TDRD3 TECTA TENT4A TESK2 TET1 TEX10 TEX9 TFAP2A TFEB TFRC TGFB2 TGFBR1 TGFBR3 TGFBRAP1 THOC1 THOC2 THUMPD3 TIA1 TIPRL TLK1 TLK2 TM9SF3 TMEM120B TMEM127 TMEM131 TMEM135 TMEM161B TMEM184C TMEM237 TMEM245 TMEM39A TMEM43 TMEM50B TMEM59 TMEM62 TMEM65 TMEM87A TMOD3 TMTC3 TNFRSF21 TNKS2 TOGARAM1 TOP1 TOR1AIP1 TPRKB TPT1 TRAPPC11 TRAPPC8 TRAPPC9 TRDMT1 TRIM2 TRIM33 TRIP11 TRIP12 TRIP4 TRMT11 TRMT13 TRMT1L TRPM7 TRPS1 TTC13 TTC17 TTC21B TTC28 TTC3 TTC4 TTL TTLL5 TUT7 TXNDC11 TXNDC16 TXNL1 UBAP1 UBAP2 UBAP2L UBE2D1 UBE2D2 UBE2J2 UBE2K UBE3A UBE3B UBE3C UBE4B UBR2 UBR3 UBR5 UBR7 UBXN2A UCHL3 UCHL5 UCK2 UGGT1 UGP2 ULK2 ULK4 USO1 USP10 USP12 USP16 USP24 USP3 USP31 USP34 USP37 USP4 USP40 USP47 USP54 USP7 USP8 UTP18 UTP6 UTRN UXS1 VAMP4 VAPA VAPB VASH2 VAV1 VAV2 VCAN VDR VPS13B VPS13C VPS35 VPS41 VPS50 VWA8 WAC WAPL WASF3 WASHC4 WASHC5 WBP4 WDFY3 WDR27 WDR33 WDR36 WDR37 WDR48 WDR7 WDR75 WIPI2 WNK1 WWOX WWP1 XDH XPC XPO4 XPO6 XPOT XRN2 YAF2 YAP1 YEATS2 YES1 YIPF5 YME1L1 YTHDC1 YTHDC2 YTHDF3 ZBTB11 ZBTB20 ZBTB44 ZC3H14 ZC3H15 ZC3H18 ZC3H6 ZC3H7A ZCCHC2 ZCCHC7 ZDHHC2 ZDHHC20 ZDHHC7 ZFAND3 ZFC3H1 ZFPM2 ZFR ZFYVE26 ZHX1 ZMYM2 ZMYM4 ZMYND11 ZNF143 ZNF148 ZNF169 ZNF207 ZNF236 ZNF292 ZNF318 ZNF395 ZNF532 ZNF566 ZNF568 ZNF609 ZNF638 ZNF644 ZNF654 ZNF710 ZNF713 ZNF827 ZNFX1 ZPBP ZRANB1 ZSWIM6
